Paper: PMC9753684
Gene lists read by software from the paper's tables and supplementary files (Rummagene). Names were converted to human gene symbols, whatever the organism studied; row order is not kept.

Column: Table_2.xlsx-GSK_J4_significant-Unnamed_0
Caption: Click here for additional data file
Genes (2012): A4GALT, AAMDC, AANAT, AASDHPPT, ABCA2, ABCA7, ABCB8, ABCB9, ABCC2, ABCC9, ABHD10, ABHD14B, ABHD17C, ABHD5, ABI1, ABITRAM, ABRACL, ABRAXAS2, ABT1, ABTB1, ACADS, ACAP3, ACBD3, ACBD4, ACBD5, ACCS, ACD, ACSF2, ACSS2, ACTL6A, ACTN1, ACTN4, ACTR10, ACVR1, ADA, ADAM15, ADAMTS10, ADAP1, ADARB1, ADARB2, ADAT1, ADCK1, ADCK5, ADCY7, ADGRB2, ADGRL1, ADM, ADM2, ADRB2, ADSS2, AFF3, AFTPH, AGAP6, AGFG2, AGPAT1, AGPAT2, AHCTF1, AHCYL1, AJM1, AJUBA, AKAP17A, AKAP7, AKIRIN1, AKNAD1, AKR1B10, AKR1C1, ALDH16A1, ALDH18A1, ALDH2, ALDH3B1, ALDH4A1, ALG2, ALKBH6, ALKBH7, ALOXE3, ALS2, AMDHD2, AMH, AMHR2, AMOT, AMOTL2, AMPD3, ANAPC11, ANAPC15, ANGEL1, ANKAR, ANKFN1, ANKIB1, ANKRA2, ANKRD1, ANKRD10, ANKRD13B, ANKRD18A, ANKRD27, ANKRD36C, ANKRD9, ANKZF1, ANTXR1, ANXA1, ANXA10, ANXA3, ANXA6, AOX1, AP1M2, AP1S2, AP2M1, AP2S1, AP3S1, APEH, APH1A, APLP1, APOE, APOH, APOL6, APRT, AQP3, ARAF, ARC, ARCN1, AREG, ARFGEF2, ARFRP1, ARHGAP39, ARHGEF16, ARID4B, ARID5A, ARK2C, ARK2N, ARL1, ARL2, ARL3, ARL4D, ARMC10, ARMCX3, ARMCX5, ARMH1, ARPC4, ARRB1, ARSA, ASAP2, ASAP3, ASB7, ASIC1, ASNS, ASPSCR1, ATAD3A, ATF1, ATF2, ATF3, ATG16L2, ATG5, ATG9B, ATOH8, ATOSA, ATOX1, ATP13A1, ATP1A1, ATP1B1, ATP1B3, ATP2B4, ATP5F1D, ATP6AP1, ATP6V0E2, ATP6V1B2, ATP8B3, ATRIP, ATXN2L, AURKAIP1, AZI2, B3GAT3, B3GNT2, B4GALNT4, B4GALT2, B4GALT3, BACE2, BAD, BAMBI, BASP1, BATF2, BAZ1A, BAZ1B, BBIP1, BBLN, BCAM, BCAR1, BCAT1, BCKDK, BCL10, BCL2L2, BCL7C, BCR, BDH2, BEST1, BEST3, BEX2, BEX4, BIRC5, BLOC1S2, BLTP3B, BMAL1, BMP1, BMPR1A, BNIP3, BOD1L1, BORCS6, BPGM, BRAT1, BRF1, BRICD5, BRIX1, BRSK2, BTF3, BTG2, BUD31, BZW2, C12orf57, C12orf76, C15orf40, C17orf67, C17orf75, C19orf33, C19orf81, C1D, C1QL1, C1QTNF6, C1orf159, C1orf216, C20orf204, C21orf58, C2orf42, C3, C5orf15, C6orf58, C6orf62, CA2, CAB39, CACNA1I, CACNG6, CACNG8, CACYBP, CALCB, CAPN10, CAPNS1, CARHSP1, CASTOR1, CATSPERG, CAV1, CAVIN4, CBLL1, CBX4, CBX8, CCAR1, CCBE1, CCDC117, CCDC12, CCDC134, CCDC142, CCDC154, CCDC159, CCDC33, CCDC50, CCDC57, CCDC59, CCDC61, CCDC85B, CCDC86, CCN1, CCN2, CCND1, CCND3, CCNG2, CCNH, CCNL1, CCNT2, CCS, CCT4, CCT5, CD163L1, CD276, CD320, CD7, CD81, CD9, CD99, CDADC1, CDC23, CDC25C, CDC26, CDC34, CDC37L1, CDC42EP5, CDCA3, CDCA5, CDH2, CDK10, CDK2AP1, CDK4, CDK5, CDK5R1, CDK9, CDKN1A, CDKN2AIP, CDPF1, CDT1, CDV3, CENATAC, CENPB, CENPM, CENPX, CEP131, CEP170, CEP70, CEP76, CFAP53, CFAP97, CFD, CFH, CFL2, CFP, CGAS, CHAC1, CHD5, CHIC2, CHID1, CHKB, CHLSN, CHORDC1, CHPT1, CHST10, CHSY1, CIAO2A, CIB1, CIMAP1B, CISD3, CIT, CITED4, CIZ1, CLDN1, CLGN, CLIC3, CLIC4, CLINT1, CLIP3, CLPP, CMAS, CMC2, CNBP, CNKSR3, CNN2, CNPY3, COG2, COG6, COL12A1, COL17A1, COL18A1, COL6A1, COL7A1, COLGALT1, COMMD10, COMMD4, COMTD1, COP1, COQ8B, CORO6, CORO7, COX14, CPA4, CPEB4, CPTP, CRABP2, CRB2, CRCP, CREB5, CREM, CRIP2, CRLF2, CRLF3, CRTC1, CRYAB, CRYBB2, CRYBB3, CRYGS, CRYM, CSMD1, CSNK1G2, CSTA, CTDSP1, CTDSPL, CTR9, CUEDC1, CUL2, CUL3, CUL9, CUX1, CWC22, CXXC5, CYB561A3, CYB5R2, CYBA, CYBC1, CYP1A1, CYP2D7, CYP4F11, CYSRT1, CYTH2, D2HGDH, DAG1, DAPK2, DARS1, DBN1, DCAF10, DCAF16, DDIT3, DDX10, DDX21, DDX23, DDX54, DDX60L, DENND1A, DENND6B, DEPDC7, DESI2, DET1, DGAT1, DGCR2, DGCR6L, DHCR24, DHCR7, DHRS3, DHRS7, DHX33, DHX37, DIS3, DIS3L2, DISP2, DLL1, DLST, DLX2, DMAP1, DNAAF3, DNAJB1, DNAJB14, DNAJC2, DNAJC7, DNASE1L2, DNM1, DNPH1, DOCK10, DOCK7, DOHH, DOK3, DPCD, DPF3, DPH6, DPP7, DPYSL5, DR1, DRAM2, DTX2, DTYMK, DUSP1, DUSP10, DUSP11, DUSP5, DUSP6, DYNC2I2, DYRK1B, E2F1, E4F1, EAF1, EBF4, EBP, ECE1, ECHS1, ECM1, EDF1, EEF2, EEFSEC, EFCAB7, EFL1, EFNA4, EFR3B, EGFL7, EGFR, EGLN2, EGR1, EGR4, EHBP1L1, EHMT2, EI24, EID3, EIF1AY, EIF2S2, EIF3A, EIF3B, EIF3E, EIF3M, EIF4A2, EIF4EBP2, EIF4H, ELF4, ELL2, ELMO3, ELOB, ELOVL6, EMC4, EMC9, EML2, EMP1, EMP3, ENAH, ENO2, ENOPH1, ENSA, EOLA2, EPB41L2, EPS8L1, EPS8L2, ERCC2, EREG, ERG28, ERGIC1, ERH, ERI3, ERMAP, ERVK3-1, ESRRA, ETS1, ETS2, ETV1, ETV2, EVA1B, EVI5, EVPL, EXOC4, EXOSC4, EXOSC8, F8, FAAP100, FAAP20, FABP5, FADS2, FAH, FAHD2B, FAM110A, FAM111A, FAM171B, FAM174A, FAM174C, FAM204A, FAM209B, FAM20C, FAM216A, FAM220A, FAM229B, FAM234A, FAM43A, FAM53C, FAM89A, FAM89B, FASN, FASTK, FAT3, FBLN1, FBN1, FBXL8, FBXW5, FCF1, FCGRT, FCMR, FCRLB, FCSK, FDFT1, FDXR, FEM1C, FER, FERMT2, FERMT3, FEZ2, FGF1, FGF2, FGFR3, FGFR4, FHL2, FIBCD1, FICD, FIP1L1, FKBP2, FKBP3, FLOT2, FMNL1, FMNL2, FNBP4, FNDC10, FNDC11, FNIP1, FOS, FOSB, FOXC1, FOXC2, FOXD1, FOXD3, FOXF2, FOXL1, FOXN2, FOXRED1, FRG1, FRMD6, FSD1, FSIP2, FUBP3, FXYD7, FYN, FZD2, FZD6, FZD7, FZR1, G3BP1, G6PD, GAA, GABPA, GABPB1, GABPB2, GABRA5, GABRB3, GADD45A, GADD45B, GALK1, GALNT10, GALNT16, GALNT6, GALNTL6, GAMT, GAPDH, GAS2L1, GATA3, GATD1, GBP1, GBP3, GCAT, GCFC2, GDAP1L1, GDF15, GEM, GET1, GFM2, GFPT1, GFPT2, GGT7, GH1, GHITM, GIPC1, GKAP1, GLE1, GLS, GLTP, GLYCTK, GM2A, GNAQ, GNB2, GNL2, GNL3, GNPDA2, GOLGA4, GOLGA5, GOLGA8A, GOLPH3, GORAB, GOT1, GPAA1, GPATCH8, GPBP1, GPC1, GPI, GPR108, GPR137, GPR162, GPRC5C, GPS1, GPT, GPX1, GREB1, GRIN2B, GRINA, GRM4, GRN, GSDMD, GSDME, GTF2B, GTF2E1, GTF2E2, GTF2H2, GTF3C1, GTF3C5, GTPBP4, GTSE1, GXYLT2, H2AC11, H2BC12, H2BC13, H2BC5, H3-3A, H3C10, H3C2, H4C5, H4C9, HADHA, HAGH, HAGHL, HAPLN3, HAUS7, HAVCR2, HBB, HBQ1, HDAC10, HDAC3, HDAC5, HDAC6, HDAC9, HDDC2, HECTD2, HERC6, HERPUD1, HEXA, HEXB, HEY1, HEY2, HGH1, HGS, HIBADH, HIC1, HIGD1A, HIPK2, HIRA, HKDC1, HLA-B, HLA-DMA, HM13, HMCN2, HMG20B, HMGA1, HMGB1, HMGCR, HMGN4, HMOX1, HMX1, HNRNPL, HNRNPUL2, HOMER3, HOXA1, HOXA3, HOXB13, HOXB5, HOXB9, HOXD9, HPX, HRK, HROB, HSD17B12, HSD17B7, HSDL1, HSF4, HSP90AA1, HSPA13, HSPA1A, HSPA1B, HSPA1L, HSPA5, HSPA6, HSPH1, HTATSF1, HTRA1, HTRA3, HVCN1, HYAL2, HYKK, IARS1, IARS2, IBTK, ID2, IDH3G, IDI1, IDUA, IER5, IER5L, IFFO1, IFI27, IFI27L1, IFI27L2, IFI6, IFRD2, IFT140, IGFBP6, IL13RA2, IL1R1, IL20RB, IL21R, IL24, IL32, IL4I1, IL6, IL7R, IMP3, IMPA1, INF2, ING1, ING2, INHBA, INIP, INO80B, INTS1, INVS, IQCB1, IRF7, IRS2, IRX5, ISG15, ISOC2, ISYNA1, ITCH, ITGA10, ITGA2B, ITGA3, ITGAM, ITGB3, ITGB4, ITPRIPL2, IZUMO4, JAG2, JKAMP, JMJD8, JUNB, KBTBD3, KBTBD8, KCMF1, KCNC3, KCND1, KCNF1, KCNN4, KCNQ3, KCTD13, KCTD17, KCTD18, KCTD2, KDM4B, KDM5A, KDM5B, KDSR, KHK, KIAA1143, KIDINS220, KIF19, KIF21A, KIF22, KIF23, KIN, KITLG, KLF10, KLF13, KLF2, KLF4, KLF5, KLHDC3, KLHL15, KLHL20, KLHL21, KLRC2, KMT2A, KMT5B, KMT5C, KPTN, KRABD3, KRT15, KRT18, KRT34, KRTAP2-3, KXD1, LAMA1, LAMA4, LAMA5, LAMB2, LAMC2, LAMTOR3, LANCL1, LARP4, LARP6, LASP1, LCK, LCN1, LCP1, LDHD, LDLRAP1, LEPROT, LETM2, LFNG, LGALS1, LGI4, LHPP, LIAS, LIG1, LILRB5, LIMA1, LIMS1, LIPH, LKAAEAR1, LMAN2, LMF1, LMF2, LONRF1, LPAR2, LPCAT1, LPIN1, LRFN3, LRP1, LRPAP1, LRRC14, LRRC20, LRRC3, LRRC45, LRRC59, LRRC8D, LSM2, LSM7, LSS, LTB4R, LTBP3, LTK, LTN1, LY6E, LYN, LYPLA1, LYPLA2, M6PR, MACROD1, MAD1L1, MAFB, MAGEF1, MAK16, MAMDC4, MAN1B1, MAP1LC3A, MAP1LC3B, MAP1LC3B2, MAP2K2, MAP2K7, MAP3K11, MAP3K13, MAP3K7CL, MAPK11, MAPK12, MAPK13, MAPK8IP1, MARCKSL1, MARCO, MARVELD2, MAST2, MAT2A, MBD3, MBIP, MC1R, MCF2L, MCRIP1, MCRIP2, MDGA1, MDGA2, MECR, MED16, MED17, MED22, MED25, MED26, MED30, MED7, MED8, MEGF6, MEGF8, MESP1, METRN, METTL26, METTL3, METTL5, MFN2, MFSD2B, MGAT5B, MGMT, MIB1, MIB2, MICALL2, MICOS10, MICOS13, MICU2, MIEF2, MIIP, MKI67, MKRN2, MKX, MLF2, MLLT10, MLLT3, MLPH, MLST8, MMAB, MMP10, MMP17, MMP19, MMP2, MMP25, MMP3, MOB4, MORF4L1, MORN3, MOV10, MPI, MPLKIP, MPP2, MPST, MRAP2, MRC2, MRM1, MROH6, MRPL12, MRPL18, MRPL28, MRPL3, MRPL32, MRPL54, MRPL9, MRPS30, MRPS34, MSLN, MSRB1, MSX1, MT-ATP6, MT-ATP8, MT-CO1, MT-CO2, MT-CO3, MT-CYB, MT-ND1, MT-ND2, MT-ND3, MT-ND4, MT-ND4L, MT-ND5, MT-ND6, MT1X, MTFP1, MTG1, MTHFD1, MTHFD2, MTIF3, MTX1, MTX2, MUC1, MUC16, MUC2, MUC5AC, MUC5B, MUC6, MVB12A, MVD, MVK, MXD1, MXD3, MXD4, MYBL2, MYL6, MYLIP, MYO1B, MYO9B, MYT1, MZT2A, NAA10, NAA38, NADSYN1, NAF1, NAGLU, NAIF1, NAMPT, NAPA, NAPRT, NAPSA, NARF, NAT14, NAV3, NBEAL2, NBN, NBPF11, NCAPD2, NCAPG, NCKIPSD, NCLN, NCOA6, NDE1, NDRG1, NDRG4, NDUFA11, NDUFA13, NDUFA3, NDUFB1, NDUFB10, NDUFB7, NDUFS8, NDUFV1, NECAB2, NEFL, NEK8, NELFCD, NELL2, NEMP2, NEURL3, NFATC2, NFIB, NFKBIA, NFKBIZ, NGDN, NHLH1, NIBAN1, NICOL1, NIFK, NINJ1, NIPSNAP1, NKAP, NKPD1, NKX3-1, NLGN2, NME3, NME7, NMRAL1, NNMT, NOAZFP, NOCT, NOD1, NOL8, NOSIP, NOTCH3, NPC1L1, NPC2, NPDC1, NPEPL1, NPHP3, NPM1, NPM3, NPR1, NR1D1, NR2F2, NR2F6, NR4A1, NR4A3, NRARP, NRAS, NRG1, NRIP1, NSDHL, NSMAF, NSMCE1, NSMCE3, NSMF, NT5M, NTAN1, NTHL1, NTRK3, NTSR1, NUBP2, NUDT1, NUDT14, NUDT19, NUDT8, NUP153, NUP210, OAS1, OBSCN, ODR4, OFD1, OGDH, OGFOD3, OLAH, ONECUT3, OPA3, OPRL1, OR51V1, ORC1, OS9, OSBPL11, OSER1, OSGIN1, OTUD4, P2RX4, P2RY6, P3H3, PABPC4, PACS2, PADI1, PAF1, PAFAH1B3, PAK1IP1, PALB2, PALD1, PALM, PALS1, PANO1, PAOX, PAQR3, PARD6A, PARP10, PAXX, PBDC1, PBXIP1, PC, PCBP1, PCBP3, PCDH12, PCID2, PCMTD2, PCNX3, PCSK1N, PCSK4, PCYT2, PDCD5, PDE4A, PDE7B, PDIA4, PDK1, PDP2, PDZD4, PEG10, PEMT, PEX11G, PFKFB3, PFKFB4, PFKL, PGF, PGGHG, PGLS, PGM2, PGM3, PGP, PHC2, PHF13, PHF19, PHKG2, PHPT1, PICALM, PID1, PIDD1, PIGF, PIGQ, PIGU, PIGZ, PIK3AP1, PIK3IP1, PIK3R3, PIN1, PIP5K1A, PIP5K1C, PITPNM1, PJA1, PKN1, PLAAT1, PLBD2, PLCB3, PLCD1, PLCXD1, PLEK2, PLEKHA2, PLEKHG4B, PLEKHH3, PLEKHO2, PLK2, PLOD1, PLPP2, PLPP5, PLPPR3, PLS3, PLXNC1, PLXND1, PMAIP1, PMPCA, PNKP, PNLDC1, PNP, PNPLA3, PNPLA6, PNPLA7, POC1A, POC1B, POC5, PODXL2, POFUT1, POLA2, POLD1, POLD2, POLD4, POLE, POLK, POLQ, POLR1F, POLR2B, POLR2E, POLR2L, POLR3G, POLRMT, POMGNT2, POMT1, POMT2, POPDC3, POR, POU3F3, PPAN, PPFIA3, PPFIA4, PPIB, PPP1R11, PPP1R14B, PPP1R15A, PPP1R15B, PPP1R37, PPP1R3C, PPP1R7, PPP2CA, PPP2R3B, PPP3CC, PPP4R3B, PPTC7, PRADC1, PRDM15, PRDM5, PRELID3B, PRKAB2, PRKACA, PRKAG1, PRKCG, PRLR, PRMT3, PRMT7, PRNP, PROB1, PROSER1, PROSER2, PRPF31, PRR19, PRR5, PRRC1, PRRT1, PRUNE2, PRXL2A, PRXL2B, PSAT1, PSCA, PSD, PSMA2, PSMB8, PSMB9, PSMD3, PTDSS2, PTGES, PTGES2, PTH1R, PTHLH, PTOV1, PTP4A1, PTP4A3, PTPA, PTPDC1, PTPN12, PTPRK, PTPRM, PTS, PUM3, PURA, PXMP2, PYGB, QNG1, QPCT, QPCTL, QRICH2, QTRT2, R3HDM2, RAB11FIP3, RAB1A, RAB21, RAB26, RAB28, RAB34, RAB39B, RAB40A, RAB40C, RAB5IF, RAB9A, RABGGTB, RAC3, RAD23A, RAET1E, RANBP3, RANBP9, RANGAP1, RAP1A, RAP2B, RAP2C, RAPGEF1, RAPGEFL1, RASAL2, RASD1, RASL10B, RASSF3, RASSF4, RASSF7, RBIS, RBL1, RBM10, RBM15B, RBM3, RBM4, RBM6, RCBTB1, RCC2, RCL1, RCN3, RDH10, RDM1, REC8, RECQL4, REEP2, REEP6, RESF1, REX1BD, RFC2, RFC5, RFNG, RFPL2, RFX2, RGS12, RGS14, RGS2, RGS3, RGS4, RHBDL1, RHBDL2, RHOB, RHOBTB2, RHOC, RHOT2, RHOV, RHPN1, RILPL2, RIMKLA, RIN3, RIOK1, RIOK3, RIOX2, RIPK2, RLF, RNASEH2C, RND3, RNF14, RNF145, RNF157, RNF166, RNF169, RNF19A, RNF215, RNFT1, RNPEP, RNPEPL1, RO60, ROBO4, ROCK1, ROGDI, ROMO1, RPL39, RPS10, RPS21, RPS24, RPS25, RPS6KA1, RPS6KA4, RRAD, RRAS2, RRBP1, RRN3, RRP1, RRS1, RSRC2, RSU1, RTN3, RTN4, RTN4R, RWDD4, RYBP, S100A13, S100A2, S100A4, S1PR5, SAC3D1, SACS, SAPCD2, SARS2, SART3, SASH1, SAT1, SBDS, SCAMP4, SCAND1, SCAP, SCARA3, SCARB1, SCD, SCFD1, SCG5, SCHIP1, SCP2, SCRN1, SCRN2, SCX, SDC1, SDE2, SDF4, SEC11C, SEC14L2, SEC22B, SEC24A, SEC24D, SEC31A, SEC31B, SEC61G, SECTM1, SELENOO, SELENOT, SEMA3C, SEMA3F, SEMA4B, SEMA4C, SEMA6B, SERGEF, SERINC1, SERP1, SERPINB7, SERPINF2, SETX, SEZ6L2, SF3B5, SFI1, SFRP1, SFXN2, SGK1, SGMS2, SGSM2, SGTB, SH2B2, SH3BGRL3, SH3BP5L, SH3GLB2, SH3PXD2A, SH3PXD2B, SHC2, SHF, SHISA4, SHISA8, SHLD2, SHMT1, SHOC2, SIGIRR, SIGLEC1, SIL1, SINHCAF, SIPA1, SIRPB1, SIVA1, SIX1, SKIC2, SKIL, SLAMF8, SLC12A2, SLC12A8, SLC12A9, SLC16A1, SLC16A3, SLC19A1, SLC1A5, SLC25A1, SLC25A10, SLC25A18, SLC25A26, SLC25A27, SLC25A43, SLC25A5, SLC25A53, SLC26A2, SLC26A6, SLC27A1, SLC27A3, SLC27A5, SLC29A2, SLC29A4, SLC2A1, SLC2A4RG, SLC2A6, SLC30A1, SLC30A5, SLC33A2, SLC35D1, SLC35F2, SLC37A4, SLC38A2, SLC39A3, SLC39A7, SLC43A2, SLC44A1, SLC44A2, SLC4A11, SLC5A6, SLC7A5, SLC8B1, SLX9, SMAD6, SMARCA5, SMC3, SMC4, SMG8, SMG9, SMIM11, SMIM30, SMN1, SMPD3, SMPDL3A, SMPDL3B, SMURF1, SMURF2, SNAI1, SNAI2, SNAPC4, SNORC, SNPH, SNRNP70, SNRPB2, SNTA1, SNX10, SNX17, SNX21, SNX24, SNX6, SNX9, SOCS1, SOCS3, SORBS3, SORD, SORT1, SOWAHC, SOX17, SP2, SPACDR, SPAG16, SPAG4, SPANXB1, SPANXC, SPATA33, SPATS2L, SPC24, SPG7, SPIRE2, SPPL2B, SPRED2, SPRN, SPTBN5, SPTSSA, SREBF1, SRFBP1, SRGAP2, SRP14, SRP19, SRPK3, SRR, SRRM1, SRSF1, SRSF9, SSB, SSBP1, SSC5D, SSNA1, ST6GALNAC4, STAG1, STAM, STAMBPL1, STARD10, STARD13, STARD3, STARD3NL, STEAP1, STK11, STK32B, STK32C, STK35, STK4, STMN3, STRAP, STX10, STX11, SUMO1, SUN3, SUPT20H, SUSD2, SYCE1L, SYCP2, SYNGR1, SYNM, SZRD1, TAF13, TAF15, TAF1D, TAF6L, TAF7, TALDO1, TAPBP, TARBP2, TATDN1, TAX1BP1, TBC1D17, TBCA, TBCC, TBCD, TBL3, TBPL2, TBX3, TCAF2, TCEA1, TCEAL9, TCF25, TCHH, TCIRG1, TCN2, TCP1, TDG, TEAD1, TEDC1, TEDC2, TELO2, TENT4A, TENT5C, TERF2IP, TES, TESC, TEX29, TFEB, TFG, TFRC, TGDS, TGFA, TGM2, THAP2, THAP5, THBS3, THEM6, THOP1, THRA, TIMM17B, TIMM23B, TIPE3, TIPRL, TK1, TKT, TLCD2, TLE2, TLE6, TLK1, TLNRD1, TM2D1, TM7SF2, TMEM121, TMEM141, TMEM143, TMEM145, TMEM14B, TMEM160, TMEM167B, TMEM170A, TMEM175, TMEM179B, TMEM205, TMEM214, TMEM219, TMEM238, TMEM243, TMEM258, TMEM37, TMEM38B, TMEM40, TMEM50A, TMEM53, TMEM63A, TMEM63B, TMEM70, TMEM71, TMEM74B, TMEM86B, TMEM8B, TMEM91, TMEM97, TMEM98, TMSB10, TMUB1, TMUB2, TNC, TNFAIP3, TNK2, TNNT1, TNPO2, TNS2, TONSL, TOP1, TOP2A, TOPORS, TP53INP1, TPCN1, TPGS1, TPI1, TPM4, TRA2A, TRABD, TRAF1, TRAF2, TRAFD1, TRAIP, TRAPPC10, TRAPPC2, TRAPPC6A, TRAPPC9, TRIM24, TRIM26, TRIM46, TRIM5, TRIOBP, TRIP4, TRMT11, TRMT6, TRMU, TRNAU1AP, TROAP, TRPM4, TSC22D4, TSEN15, TSNAXIP1, TSPAN17, TSPAN19, TSPAN4, TSPAN9, TSPOAP1, TSPYL4, TST, TTC13, TTC32, TUB, TUBA1B, TUBA4A, TUBB2A, TUBGCP2, TUFT1, TUSC1, TUSC3, TVP23B, TWF1, TWF2, TXLNG, TXNRD1, TXNRD3, TYMP, TZMP1, UAP1L1, UBA7, UBALD2, UBAP1L, UBE2A, UBE2B, UBE2E3, UBE2G1, UBE4A, UBFD1, UBTD1, UBXN8, UFM1, UFSP2, UGCG, UIMC1, ULBP2, UNC13D, UNC80, UNC93B1, UQCR11, UROS, USP10, USP15, USP16, USP5, USP53, UVRAG, VAMP4, VAV2, VCF1, VCL, VEGFB, VEPH1, VGLL4, VHL, VKORC1, VPS26B, VPS37A, VPS37B, VPS37D, VRK2, VSIR, VWA1, VWA3B, WASHC5, WDR11, WDR18, WDR24, WDR4, WDR46, WDR54, WDR62, WDR74, WDR75, WDR90, WDSUB1, WFS1, WRAP53, WRNIP1, WTIP, XAB2, XIAP, XPO7, XPOT, XYLT2, YAF2, YBEY, YBX1, YBX3, YEATS4, YJEFN3, YJU2, YTHDC1, YTHDF2, YWHAB, ZBTB18, ZBTB21, ZBTB35, ZBTB42, ZBTB43, ZC3H3, ZC3HAV1, ZCCHC3, ZCCHC7, ZCRB1, ZDHHC12, ZDHHC4, ZEB2, ZFAND1, ZFAND2A, ZFP36, ZFPL1, ZFTRAF1, ZG16B, ZHX1, ZIC5, ZMYND8, ZNF121, ZNF146, ZNF205, ZNF222, ZNF227, ZNF267, ZNF273, ZNF274, ZNF280A, ZNF281, ZNF335, ZNF34, ZNF358, ZNF408, ZNF414, ZNF444, ZNF461, ZNF467, ZNF473, ZNF484, ZNF490, ZNF502, ZNF524, ZNF532, ZNF543, ZNF550, ZNF559, ZNF562, ZNF589, ZNF593, ZNF627, ZNF628, ZNF638, ZNF653, ZNF669, ZNF672, ZNF678, ZNF697, ZNF706, ZNF721, ZNF749, ZNF75A, ZNF773, ZNF775, ZNF784, ZNF837, ZNG1F, ZRSR2
